Paper: PMC8602369
Gene lists read by software from the paper's tables and supplementary files (Rummagene). Names were converted to human gene symbols, whatever the organism studied; row order is not kept.

Column: 41467_2021_26861_MOESM4_ESM.xlsx-Feuil1-Unnamed_4
Caption: Supplementary Dataset 2
Genes (448): ANXA8L1, NKAIN1, TPH1, IFI6, SAMD9, C2, NEXN, SP110, PARP11, MT1E, PARP12, GBP2, FCRLA, GJC2, PRKCE, NAMPT, FGD6, ITPR1, CLCF1, CXCL11, MFHAS1, NR2F2, APOL6, KCTD6, ENDOD1, CEACAM1, ACVRL1, CD2AP, SGPP1, CMTR1, DDO, FREY1, APOL1, CPEB2, DDX60L, IRS1, RRBP1, REC8, TAS1R3, ABAT, PLAAT2, IFIT1, SEPTIN4, HLA-DOB, SP140L, N4BP1, ADPRS, WASHC4, SOCS1, CCDC102B, ECE1, RICTOR, LY6G5C, EXOG, NBN, LGALS8, ZNF117, RAPGEF3, UGT8, HERC6, IDO1, IFI16, CMPK2, RUBCN, IRF5, APOBEC3D, CDK17, IFIT3, HSPH1, HELZ2, FGD2, MYH15, PATL2, PIK3R3, KIF4B, PATL1, SLC9C2, TEX14, PYURF, TRIM25, ZDHHC11, RERE, BMPR2, PLSCR1, ADCY9, CHMP5, INKA1, AKAP5, ANKFY1, TM6SF1, MX2, OSTM1, CYFIP2, MLKL, STAT2, ZC3HAV1, CFB, CCNJ, SLC25A30, RNF43, TMEM62, SAMHD1, XRN1, POLN, CUEDC1, PNPT1, XAF1, CHRM5, PANX1, PAX5, PARP9, TMEM51, ATF5, ZCCHC24, COL7A1, TDRD7, TBX15, TRIM5, FOSL2, TTC21A, SPMIP4, PPM1K, MASTL, BATF2, CYP2E1, ANKRD33B, CCRL2, MOB3C, USF1, HLA-C, IFT74, TMEM140, HOXC8, LMF1, PHF11, ZNF107, ARSB, IFIT5, KLHL42, PMFBP1, GRK5, CXCL10, GARIN1A, LAG3, IRF7, OTUD4, NUB1, ATP10D, ISG20, ZNF620, ASS1, MESD, SP100, HIRA, EFR3A, CALD1, MT1X, PPP2R2A, SMARCD3, LIPC, PLAAT4, DDX60, ZNF35, SP6, SCO2, ZYX, LGALS9, ATXN7, OAS2, BLZF1, CASP1, NMI, CASP4, GCLM, OAS3, GRWD1, ANKRD45, KIAA1614, STXBP4, ISG15, C5AR1, RIGI, TSPOAP1, IFI27, QRICH2, LAP3, ANKDD1A, IFIH1, NAGK, FERMT2, PAX2, ETV7, ZNFX1, FGF17, MMP13, SLFN5, DCP1A, LYPD5, RAB8B, TMEM121B, ZNF598, COL15A1, EXOC3L1, GCA, IRF1, TRIM22, HLA-E, ZNF594, TRIM38, ADAMTS6, STAT1, ZNF296, BTN3A1, GLDN, FSIP1, MT2A, GSC2, APOBEC3F, CNKSR1, ABTB2, GIMAP2, NCOA7, GRINA, GEN1, GBP3, HERC5, TRIM31, POGLUT1, KMO, TNFSF13B, NEFH, IFITM3, SLFN12, WARS1, APOL2, CD80, B2M, SYCP2, SLFN12L, TBC1D5, AMOTL2, OAS1, GPR158, SERTAD1, HLA-G, TAP1, SLC35F6, APOBEC3G, TMEM229B, PRKD2, SAMD9L, SARM1, SCARB2, CNP, TMEM185B, BCL2L14, CARD16, PYROXD1, SLC26A4, LYSMD2, APPL1, ARL4C, ZHX1, BTN2A1, SIDT1, SIGLEC1, ERAP2, RBL1, BRCA2, SYCE2, RSAD2, FOXD2, DHX58, SSH3, TRIM56, CLEC2B, C3AR1, TOR1B, EIF2AK2, KCNK7, MYBL1, SHISA5, LTBP2, IL20RB, TRIM58, HSPA1A, TRIM14, LGALS3BP, TNFSF10, TNFRSF14, GADD45B, RRS1, SIDT2, FPR1, COXFA4L2, NRARP, IL4I1, PRKAG2, NETO2, CD274, SMKR1, SSX2IP, DTX3L, RPP25, GRIP2, ATP2B4, HLA-B, ACTR10, TSEN15, MVB12A, FAM76A, RTP3, BAZ1A, CEP164, IFI35, SERPINE1, TINF2, HSH2D, NRIP1, CASP5, STAG3, SHFL, SSBP3, MAK, C15orf62, HSPA1B, PML, MFSD12, NLRC5, SMAD9, MUC20, GPR180, ZNF33B, NKD1, TLNRD1, PHGDH, RTP4, CHN1, ERAP1, EPSTI1, SYNPO2, CLGN, TENT5A, TRIM69, BAK1, AFDN, CASZ1, TASOR2, TRIM21, FAAH, GRIK5, STIMATE, RMDN2, PXK, PCGF5, TLK2, TPM4, TLE5, DNAJA1, APOL3, DHX37, PARP14, PSMB8, TCP10L, ETS2, ZNF322, GMPR, CASP7, RIPK1, AZI2, SRSF3, CSTA, KLHL20, NCEH1, SRSF2, MYD88, STRBP, SYNJ2BP, GBP1, STARD5, TTC39B, TRIM26, MITF, RALB, AIM2, CES5A, SLC35A3, TAGLN, CASP8, TLN2, ANXA2R, MX1, SPTBN5, IFIT2, SFPQ, TMEM50A, PILRA, ZBP1, PRMT2IP, SLC27A2, CALHM6, ADAR, EHD4, TRIM34, PIK3AP1, SLC25A20, AHRR, SERPINC1, ACSM1, MYO5A, ITSN1, PSMB9, BTBD3, LAMP3, RNF144A, FCGR1A, OTOF, KPNA5, RNF19B, TNFRSF11A, PITPNC1, CRABP2, BST2, DNAJC10, MAST2, LIMA1, PHACTR2, GPR75, FUT4, DPYS, OASL, FOSL1, LTV1, SMCHD1, SDHB, EXOSC9, MRAP2, IRF9, SPATS2L, SMARCA5, TAP2, RGS19, PSME2, SIGLEC14, UBE2L6, DERL1, GBP4, FAM111A

Column: 41467_2021_26861_MOESM7_ESM.xlsx-A_Clustering_by_distance_IFNa-Ind_gene_Epromoter
Caption: Supplementary Dataset 5
Genes (9): SHISA5, ISG15, HERC5, IFI6, TRIM25, SP100, IRF9, TAP2, BST2

Column: 41467_2021_26861_MOESM7_ESM.xlsx-A_Clustering_by_distance_IFNa-Constitutive_Epromoter
Caption: Supplementary Dataset 5
Genes (6): CCRL2, CMPK2, CASP4, IFIT3, TPM4, IFI16
